Gene lists read by software from the paper's tables and supplementary files (Rummagene). Names were converted to human gene symbols, whatever the organism studied; row order is not kept.

Genes (6): GNRH1, GNRH2, LHB, GAPDH, AVP, OXT
Column: JNE-37-e13498.nxml-TABLE_1-Gene_name

Genes (5): SON, MMP12, SRI, ARC, IRF6
Column: JNE-37-e13498-s002.docx-0-Figure_1

Paper: PMC11975487
